Paper: PMC11283463
Gene lists read by software from the paper's tables and supplementary files (Rummagene). Names were converted to human gene symbols, whatever the organism studied; row order is not kept.

Column: 41467_2024_50537_MOESM1_ESM.pdf-2-Unnamed_0
Genes (7): BCR, JAK2, IGH, CRLF2, IKZF1, CDKN2A, ABL1
